Gene lists read by software from the paper's tables and supplementary files (Rummagene). Names were converted to human gene symbols, whatever the organism studied; row order is not kept.

Genes (5): MCEE, PCK1, FBP2, PCK2, PCCA
Column: bbi-2010-019.nxml--Gene
Caption: of genes related to lipogenesis and gluconeogenesis can be found in Tables 3 and **4**  Enzymes involved in the conversion of substrates to citric acid cycle intermediates (gluconeogenesis) that were differentially expressed among the four dietary treatments in microarray analysis and their P-value.CPCCAMCMMCESDHcSDHdPCK1PCK2FBP2

Paper: PMC2865165
